Paper: PMC11337908
Source: Rummagene, which extracts columns of genes from supplementary tables. Genes are given as human symbols even where the study used another organism, and not in the table's order.

Column: CAC2-44-921-s002.xlsx-Table_S7-Unnamed_1
Genes (99): ADAM12 ADGRA2 ADGRE2 ANGPTL2 APOBEC4 ARHGEF6 AZIN2 BACH2 BOC C3AR1 CACNA1A CACNB4 CALD1 CAMK4 CARMIL2 CCL5 CDH23 CLIP3 CLVS1 COL6A3 CORIN CPT1C CSPG5 CTHRC1 CXCR6 CYP1B1 DDR2 DLG2 DNAAF1 DOCK4 F2R FAM186A FBLN5 FBN1 FGFR1 FILIP1 FLT1 FMNL3 FN1 GPR137C GRIP2 HEG1 HIC1 IFFO1 IL16 IL4I1 ITGA9 ITGAM ITPR1 JAM2 KCNB1 KCNMA1 KMO LAT LIMD2 LRRC7 LRRC8C LRTM3 MAF MAP1A MAPK10 MCF2L2 MMP13 MPP1 MRC2 MT-ND2 MT-ND5 MT-ND6 MUC12 MYLK3 OGN OTUD7A PLEKHD1 PLXDC1 PLXNC1 PPM1E PTPRO RFTN1 SEPTIN4 SLA2 SLC12A5 SLC31A2 SLC4A8 SLC8A1 SPRED3 SSTR2 ST3GAL5 STARD9 SYNPO2 TCF4 TET1 TMEM150C TSHR TSPAN11 TTC7B TTLL9 VASH1 WNK3 ZEB1

Column: CAC2-44-921-s002.xlsx-Table_S7-Unnamed_2
Genes (150): ADA ADORA2B AKR1C2 ALDH1A3 ALPK3 AMH ANGPTL4 ANXA1 ANXA8L1 APOBEC3G ARHGAP23 ARHGEF19 ATP8B3 AXL BATF2 BCAM BDNF BMAL2 C1S CAMK1D CARD14 CARD9 CAV1 CAVIN1 CBS CCN1 CD274 CDK5R1 CDKL2 CFAP251 CFAP45 CFAP54 CFAP57 CFB CFL2 CHI3L2 CHST7 CIMAP1B CITED4 CLMP CMYA5 CNN3 CORO1A CRIP2 CX3CL1 CXCL2 CXCR3 DCBLD2 DGCR6 DKK1 DNAAF3 EEF1A2 EFHC2 ETNK2 FAM234B FBXO2 FGD3 FNDC11 FOXJ1 FRMD6 FSCN1 GBP5 GLIS2 GPAT2 GPC1 GPSM1 HACD1 HOMER3 HSF2BP IFITM10 IL20RB IQCJ-SCHIP1 ISYNA1 ITGB2 JAG2 JAK3 KIFC3 KRT7 KRT80 LIMD2 LYPD3 MAPK11 MAPK12 MAPK15 MAPK8IP2 MELTF MILR1 MMRN2 MTSS2 MYBL1 MYO5A NAT14 OBSCN ODAD1 P2RY2 PAQR5 PHLDA1 PHLDB2 PITPNM2 PLAAT4 PLAU PLEKHF1 POU2F2 PRSS23 PRXL2C PTGS2 PTK7 PTPRU RARRES1 RDX RHOBTB3 RSPH4A SAA2 SACK1A SEMA3C SERPINA3 SLC22A4 SLC31A2 SLC37A2 SLC6A9 SLC7A5 SP6 SPACA9 SULT2B1 SYCP2 SYT12 TBC1D2 TCEA2 TGFB1 TGM2 THBS1 TMC8 TMEM132A TMEM200B TMEM25 TMPRSS13 TNFRSF19 TNFRSF6B TNXB TYMP UBASH3B UBTD1 UNC13D UPK3B VASN WTIP XKRX ZBED2 ZMYND10 ZNF185

Column: CAC2-44-921-s002.xlsx-Table_S7-Unnamed_3
Genes (182): ACER2 ACSS1 ADGRG2 ADH1C ADRA2A AKAP19 AKR7L AMN ANKRD40CL ANO7 ARHGEF40 ATP10B ATP13A4 ATP2A3 ATP7B ATP8A1 B3GNT7 B4GALT6 BACE2 BCL2L14 BNIP5 C1orf21 C2orf72 C9orf152 CA2 CA3 CAPN8 CCDC183 CD24 CDH17 CDHR5 CEACAM5 CEMIP CES2 CFTR CHGA CHN2 CKMT1B CLDN18 CNGA1 COL28A1 COQ8A COXFA4L2 CRACD CREB3L1 CRYL1 CTSE CYP2C9 CYP2S1 CYP4F12 CYSTM1 DEPTOR DISP1 DNAH2 DNAJC22 DQX1 ELAPOR1 ENTPD3 ENTPD5 EPHA10 EPHB3 F5 FABP2 FBLIM1 FCGRT FER1L6 FGFR2 FHDC1 FMO5 FOXA2 FOXA3 FRAT1 FUT4 GALNT6 GCNT1 GCNT4 GDPD2 GIPC2 GLYCTK GMDS GPX2 HEPH HES6 HID1 HPDL HSD17B2 HTR2B IMPA2 IQGAP2 IYD KAZALD1 KBTBD12 KCNE3 LEFTY1 LGALS4 LMO4 LRIG1 LRRC66 LYZ MARCHF3 MATN2 MEIS2 MGAM MLXIPL MOGAT2 MRAP2 MUC1 MUC5AC MYO1A MYO7B MYRFL NCR3LG1 NDRG2 NHERF4 NPC1L1 NR1I2 NR3C2 NUTM1 PAQR8 PARM1 PCSK5 PDE4C PDZK1 PGCKA1 PIP5K1B PIWIL2 PKDREJ PLA2G10 POU2AF3 PPP1R1B PRKACB PROM1 PROS1 PRR15L RAPGEFL1 REPS2 RETREG1 RGS5 RIMKLA RNASE4 RXFP4 SAMD13 SELENBP1 SELENOP SGSM3 SHF SHH SLC12A2 SLC1A1 SLC39A5 SLC3A1 SLC40A1 SLC45A3 SLC4A4 SLC5A9 SLC6A8 SLC9A2 SMPD3 SOWAHA SPATA18 SPHK2 SPIRE2 SULT1B1 SULT1C2 TCEA3 TMEM163 TMEM220 TMEM98 TPD52 TRABD2A TRIM7 TSPAN12 TSPAN8 UST VILL VIPR1 VSTM5 WFS1 ZBTB7C ZDHHC11B ZFPM1 ZNF711
